Paper: PMC11748974
Gene lists read by software from the paper's tables and supplementary files (Rummagene). Names were converted to human gene symbols, whatever the organism studied; row order is not kept.

Column: jgp_202313526.nxml-Table_2-Unnamed_0; jgp_202313526_tables3.xlsx-TS3_V50_Act_Inact_mult_comp-Unnamed_2; jgp_202313526_tables3.xlsx-TS3_V50_Act_Inact_mult_comp-Unnamed_17; jgp_202313526_tables4.xlsx-TS4_k_Act_Inact_mult_com-Unnamed_2; jgp_202313526_tables4.xlsx-TS4_k_Act_Inact_mult_com-Unnamed_17; and 69 more
Genes (7): SCN9A, SCN1A, SCN10A, SCN3A, SCN8A, SCN2A, SCN5A

Column: jgp_202313526_tables11.xlsx-TS11_AUCfull_Ramp_mult_comp-Unnamed_2; jgp_202313526_tables11.xlsx-TS11_AUCfull_Ramp_mult_comp-Unnamed_15
Genes (6): SCN5A, SCN1A, SCN8A, SCN3A, SCN2A, SCN9A
